Paper: PMC8948260 (part 1 of 2)
Gene lists read by software from the paper's tables and supplementary files (Rummagene). Names were converted to human gene symbols, whatever the organism studied; row order is not kept.

Column: 41467_2022_29000_MOESM6_ESM.xlsx-Supplementary_Table_3-down-regulated_genes_in_K1_cells
Caption: TBX**3**  Supplementary Data 3
Genes (957): A4GNT, ABCA6, ABCB1, ABCC9, ABCG2, ABHD12B, ABHD14B, ABHD15, ABI3BP, ABO, ABRACL, ACADS, ACE, ACOD1, ACSL6, ACSS3, ACTR1A, ADAMTS14, ADD1, ADGRL3, ADH4, ADPRH, ADPRHL1, ADRA2A, ADRB1, AFF2, AFG2B, AFP, AGMO, AGR2, AHRR, AIF1L, AIM2, AK3, AKR1B10, AKR1C2, ALDH1A1, ALDH1L1, ALDH2, ALX1, AMBP, ANGPT1, ANGPTL3, ANK3, ANKRD20A1, ANKRD45, ANKRD7, ANO5, ANO9, ANTXR2, ANXA10, ANXA8, AOC1, AP3S2, APAF1, APCDD1, APCDD1L, APOA5, APOL6, ARC, AREG, ARHGAP25, ARL10, ARL13B, ARMCX5-GPRASP2, ARNT2, ARRDC4, ASAH2, ASAP3, ASB9, ASCL2, ASIC2, ASIC5, ASMTL, ASPN, ASS1, ASTN1, ASXL3, ATG7, ATP2B2, ATP2B4, ATP6AP1, ATP6V1G2, BAALC, BANK1, BBOX1, BCAM, BCHE, BDH2, BFSP1, BICDL2, BIN1, BMP10, BMP4, BOLA2, BOLA2B, BORCS8-MEF2B, BPIFB1, BRD3, BRINP1, C10orf90, C1QTNF1, C1QTNF9B, C1R, C1orf116, C2orf69, C2orf72, C3, C3orf18, C4B, C5orf46, C8A, CACNA1C, CACNB3, CACNG4, CADM1, CAPG, CAPN5, CARD14, CAV3, CCDC110, CCDC152, CCDC166, CCDC170, CCDC40, CCDC80, CCDC88B, CCL2, CCL20, CCN4, CCNG2, CCNJL, CCNYL1, CCR1, CCR10, CD200, CD226, CD24, CD44, CD55, CDC25B, CDH3, CDK5RAP1, CDKN3, CEACAM1, CELF5, CFAP141, CFAP221, CFH, CFHR1, CGNL1, CH25H, CHAC1, CHFR, CHI3L2, CHMP7, CHRM3, CHRNA1, CHST1, CHST9, CIDEB, CKLF, CKS2, CLDN20, CLEC3B, CLIC4, CLMB, CMA1, CMTR1, COL11A1, COL14A1, COL19A1, COL2A1, COL6A3, COL6A6, COL8A1, COMMD7, COQ8B, CORO1A, COX6B2, COXFA4L3, CP, CPA6, CPE, CPEB4, CRB1, CRB3, CREB3L2, CRIP1, CRYBB3, CSF1, CSF2, CSGALNACT1, CSMD3, CTAGE9, CTDSP1, CTNNBIP1, CTRB1, CX3CL1, CXADR, CXCL1, CXCL2, CXCL3, CXCL5, CXCL6, CXCL8, CXCR5, CXXC5, CYB5R2, CYP19A1, CYP1B1, CYP26B1, CYP2B6, CYP3A7-CYP3A51P, DAPK1, DAZL, DCHS2, DCLK2, DCN, DCP2, DDIT4, DDX43, DEF6, DEFB109B, DEFB126, DEFB131B, DEFB132, DENND1B, DHCR7, DHRS11, DIPK2A, DLL1, DLL4, DLX4, DMBT1, DMTN, DNAH7, DNAJC5, DNALI1, DOK7, DRD3, DSC2, DSEL, DTD1, DUOX2, DUSP3, DUSP4, DYNLRB1, DYNLRB2, DZIP3, EDIL3, EEF1A2, EEIG1, EEIG2, EFEMP1, EFNB3, EGF, EGFL7, EGLN3, ELFN1, ELMOD1, ELOVL7, EMID1, ENPP2, ENTREP2, EPAS1, EPCAM, EPHA4, EPHA6, EPHB3, EPN3, EPPK1, EPS8, ERCC5, EREG, ERGIC2, ERICH6, ERO1A, ESPN, ESPNL, ETNK1, ETNK2, EVX1, EXO5, EXTL2, F13A1, F5, FAAH2, FAHD2A, FAM133A, FAM13C, FAM151A, FAM174A, FAM43B, FAM86B1, FAT2, FBLN2, FDCSP, FER1L6, FFAR4, FGF7, FGFBP1, FGFR1, FGFR3, FIBIN, FKBP11, FMN2, FOXE3, FOXG1, FOXP2, FOXRED2, FPR1, FSBP, FSTL5, FXYD3, FXYD6, FYB1, FZD1, FZD4, GAB2, GABRA3, GABRG1, GAGE12E, GAGE12F, GALNT10, GALNT15, GALNT4, GALNT5, GALNT9, GALNTL6, GAP43, GASK1B, GATA3, GBP2, GBP4, GCDH, GCG, GDF6, GJA1, GJB2, GJB7, GLIPR1L2, GLRX2, GMNC, GNG8, GOLGA6L1, GOLGA8B, GOLGA8H, GOLGA8K, GOLGA8O, GPC4, GPM6A, GPR141, GPR160, GPR35, GPR65, GPR84, GPR88, GPSM1, GPX2, GRAMD1C, GRIK2, GRIN2B, GSTT2, GTF2F2, GTF2H2, GTPBP6, GUCY2D, GYPC, H2AC18, H3-7, H4C12, H4C14, H4C8, HAS1, HCFC1R1, HECW1, HEPHL1, HES4, HEXD, HEY2, HINT3, HLA-B, HLA-DRB5, HMCN1, HNRNPLL, HORMAD2, HOXA1, HOXA10, HOXA13, HOXB2, HOXC11, HPGD, HPX, HR, HS1BP3, HSD17B3, HSF4, HSPB9, HSPE1-MOB4, HTD2, ICAM3, IDH2, IFI35, IFI44, IFITM1, IFITM10, IFITM2, IGF2, IGFBP4, IGFBP5, IGSF1, IKZF2, IL10, IL12RB1, IL17RC, IL19, IL33R, IL36G, IL36RN, IL7R, ILKAP, INHBA, INKA1, INSYN1, IRAK4, IRF8, IRGM, ITGA11, ITGB5, ITGB6, ITGB8, ITPKB, JDP2, KCND2, KCNJ12, KCNJ16, KCNJ2, KCNJ4, KCNJ5, KCNK2, KCNN3, KCNQ1, KCNT2, KCTD10, KCTD4, KIAA0319, KIF16B, KIF26A, KLF12, KLHDC8B, KLK10, KMO, KRT23, KRTAP2-3, LACC1, LAMA5, LAMC2, LANCL3, LCMT1, LCN2, LCT, LGALS4, LHFPL2, LHPP, LHX6, LHX9, LIN7C, LINGO2, LIPA, LIPC, LIPG, LMAN1, LOC107984876, LOC112268119, LOC112268260, LPAR1, LPAR4, LPAR5, LRATD1, LRATD2, LRRC2, LRRC47, LRRC63, LRRC70, LRRK2, LRRN1, LRRN2, LRRN3, LRTM1, LSMEM2, LTBP1, LUM, LY96, MAF, MAGEB6, MAGED4B, MAJIN, MAML2, MAP1LC3B, MAP2, MARCKSL1, MAST3, MBLAC2, MCUB, MDK, MEF2C, MEFV, MEGF6, MERTK, METTL23, MGAM, MGARP, MGST1, MGST2, MILR1, MLXIP, MLYCD, MMGT1, MMP7, MOB3B, MOV10L1, MR1, MRM1, MT1F, MTNR1B, MUC13, MUC2, MUC5AC, MUC5B, MUSK, MYB, MYCL, MYCN, MYL9, MYOM1, MYPN, MYRIP, NACC2, NAPSA, NAT2, NATD1, NCMAP, NCR1, NDN, NDNF, NDUFAF4, NEURL1B, NFASC, NHLRC1, NID2, NIM1K, NINJ2, NIPAL3, NKD1, NME3, NMNAT2, NNMT, NOD2, NOX4, NOX5, NOXO1, NPIPA2, NPIPA8, NPNT, NR2E1, NR4A3, NR5A2, NRBP2, NRG1, NRK, NT5C1B, NTRK2, NUCB1, NUPR1, NYNRIN, OGDHL, OLFML3, OMD, OPLAH, OPN5, OPRK1, OR10A4, OR1J1, OR1J2, OR4F15, OSR1, OSR2, OTOGL, OTUD5, OVOL1, OXTR, PABIR3, PAPSS2, PARM1, PATE3, PBXIP1, PCBP3, PCDH11X, PCDHA10, PCDHA13, PCDHGA3, PCP4, PDE3B, PDE6C, PDGFRB, PDGFRL, PDIA2, PDK4, PDSS2, PDZK1IP1, PEAK1, PGBD3, PGM5, PHEX, PHGR1, PHYHD1, PIAS4, PIERCE1, PIF1, PIGR, PIK3R1, PIP5K1B, PITPNM2, PITX2, PKNOX2, PKP1, PLA2G4F, PLAGL1, PLB1, PLBD1, PLCL1, PLEKHA4, PLEKHB1, PLEKHJ1, PLGLB1, PLXNA2, PLXNA4, PNPLA1, POMK, POU2AF1, POU3F1, POU3F2, PPARG, PPFIA2, PPIF, PPP1R1A, PRMT6, PRMT8, PRPH2, PRR16, PRSS1, PRSS2, PRSS35, PSMA6, PSMB8, PSMB9, PTGFR, PTK2B, PTK7, PTPN6, PTPRT, RAB10, RAB28, RAB36, RAB3C, RAB43, RAD51AP2, RALGPS2, RANBP3L, RARG, RARRES2, RASL10B, RBAK-RBAKDN, RBP2, REG4, REPS2, RET, REX1BD, RFPL3, RGS6, RHEX, RHOU, RHPN1, RIBC2, RILP, RIMBP3, RIMBP3C, RIMS1, RIMS3, RIN1, RIOX1, RMI2, RNF133, RNF170, RNF175, RNF180, RNF208, ROBO2, RORB, RPGRIP1, RPL17-C18orf32, RPL22L1, RPS6KA2, RSPH1, RTL3, RTL8B, RTN3, RTP4, RUBCNL, RUMY4, RYK, RYR2, S100A5, S100P, SAA1, SAA2, SACM1L, SAMD14, SAMD5, SAMD9, SAMTOR, SAP18, SCARF2, SCG5, SCN3B, SCRG1, SCT, SEBOX, SECTM1, SELENBP1, SEMA3C, SEMA3E, SEMA3F, SEMA4C, SERF1A, SERINC5, SERPINA1, SESN2, SESN3, SEZ6L2, SGIP1, SGPL1, SGPP2, SH2D1A, SH3BGR, SH3PXD2A, SHANK2, SHANK3, SHC4, SIPA1, SKAP1, SKOR1, SLAMF7, SLC10A4, SLC12A2, SLC14A1, SLC16A6, SLC1A4, SLC22A23, SLC25A29, SLC26A7, SLC26A8, SLC2A4, SLC2A5, SLC35F4, SLC38A10, SLC40A1, SLC44A3, SLC45A3, SLC4A4, SLC5A10, SLC7A11, SLC7A2, SLC7A9, SLC9A3, SLCO4C1, SLIT2, SLITRK4, SLX1A, SLX1B, SMCO3, SMIM18, SMIM20, SMPX, SNPH, SNRPB2, SNX15, SOAT1, SOBP, SOCS2, SOWAHD, SOX10, SOX13, SOX30, SPANXN1, SPANXN4, SPDYE17, SPDYE2B, SPIRE2, SPMAP2L, SPTLC3, SQOR, SRGAP2C, SRGAP3, SRL, SSUH2, ST20-MTHFS, ST3GAL1, ST8SIA4, STAT5A, STEAP1, STIMATE-MUSTN1, STXBP6, SYNPO2, SYT12, SYT16, SYTL2, TAL2, TAPBP, TAS2R31, TAS2R4, TBC1D16, TBC1D22A, TBC1D3F, TBC1D3L, TBX20, TBX3, TCEANC, TCN2, TCP11L2, TECTA, TENM1, TENT5A, TERB1, TEX19, TEX46, TFEC, TFR2, TGFB2, TGFBR3, TGM2, THBS1, THPO, THRB, TIGIT, TJP3, TLR2, TMC1, TMC4, TMED7-TICAM2, TMEM100, TMEM101, TMEM150A, TMEM163, TMEM178B, TMEM182, TMEM216, TMEM229B, TMEM231, TMEM253, TMEM256, TMEM26, TMEM272, TMEM47, TMEM60, TMEM65, TMPRSS15, TMPRSS2, TNC, TNFAIP2, TNFAIP6, TNIP3, TNK1, TNS1, TOX2, TPTE, TRERF1, TRIM31, TRIM36, TRPC6, TRPM3, TSLP, TSPAN1, TSPAN13, TSPOAP1, TSPYL1, TTC19, TTC29, TUB, TVP23C-CDRT4, TXNIP, U2AF1, UBE2D1, UBE2L6, UGT3A2, UNC13A, UNC5B, UPK3BL1, UPP2, URGCP-MRPS24, USP12, USP2, UXS1, VAMP8, VANGL1, VANGL2, VAX2, VCAM1, VGLL4, VILL, VMA21, VPS26A, VSNL1, VXN, WBP1L, WDR82, WDR93, WNT10B, WNT5A, WNT5B, WNT7B, YIPF4, ZBBX, ZBED3, ZBTB10, ZBTB32, ZBTB42, ZFP14, ZFPM1, ZIC2, ZMAT5, ZNF10, ZNF140, ZNF141, ZNF160, ZNF254, ZNF385B, ZNF43, ZNF431, ZNF486, ZNF518A, ZNF521, ZNF525, ZNF529, ZNF567, ZNF569, ZNF570, ZNF580, ZNF607, ZNF611, ZNF682, ZNF709, ZNF80, ZNF816, ZNF845, ZNF91

Column: 41467_2022_29000_MOESM6_ESM.xlsx-Supplementary_Table_3-up-regulated_genes_in_21NT_cells
Caption: TBX**3**  Supplementary Data 3
Genes (1289): AADAT, AAMP, AARD, AARSD1, AASDHPPT, AASS, ABCA13, ABCG2, ABI3BP, ABRAXAS1, ACACB, ACAT1, ACOT4, ACOX2, ACP5, ACP6, ACTL8, ACTN2, ACTR3, ACTRT3, ACVR1, ACVR1C, ADAM28, ADAMTS1, ADAMTS6, ADAP2, ADD2, ADGRE5, ADPRH, ADRA1B, ADRM1, ADSL, AEN, AFAP1L2, AGPAT4, AGPS, AIFM2, ALDH1B1, ALKBH8, ALOX5AP, ALOXE3, AMMECR1L, ANAPC4, ANGPTL4, ANKAR, ANKLE1, ANKRD13B, ANKRD16, ANKRD18A, ANKRD18B, ANKRD2, ANKRD33B, ANKRD36, ANKRD36C, ANKRD39, ANKRD6, ANO1, ANTXR2, ANXA3, ANXA6, AOX1, AP1S2, AP1S3, APCDD1L, APLN, APOBEC3H, AR, AREG, ARHGAP22, ARHGEF2, ARHGEF26, ARHGEF40, ARID5A, ARL14, ARL15, ARL4C, ARL5A, ARL6IP6, ARPC2, ARRDC4, ART4, ASB1, ASB9, ASIC2, ASNSD1, ASPHD1, ASPHD2, ATAD3B, ATF5, ATG16L1, ATIC, ATL1, ATP1A3, ATP5MC3, AURKB, AXL, B3GALNT1, B3GALT5, B3GLCT, B3GNT4, BAG2, BARD1, BARX1, BATF3, BBS5, BCAS4, BCL11A, BCS1L, BEST3, BHLHA15, BIN1, BIRC2, BLMH, BMAL2, BOK, BOP1, BTG3, BUB1, BUB1B-PAK6, BYSL, C10orf67, C10orf95, C11orf68, C1GALT1C1L, C1orf115, C2orf15, C2orf69, C3orf52, C8orf58, CA13, CA8, CABP1, CACNA2D1, CACNB4, CACYBP, CALB1, CALB2, CALCRL, CALD1, CAMK2N2, CAMKK1, CAPSL, CARD10, CARMIL2, CAVIN3, CBR3, CBX3, CC2D2A, CCDC112, CCDC122, CCDC138, CCDC51, CCDC68, CCDC86, CCK, CCL20, CCL5, CCM2, CCN1, CCND1, CCNE1, CCNH, CCNQ, CCT3, CD274, CD300C, CD302, CD74, CD83, CD8A, CDC25A, CDC42SE1, CDCA4, CDCA7, CDK15, CDK5R1, CDKL1, CENPL, CEP112, CES1, CFAP46, CGAS, CHAC2, CHCHD10, CHCHD5, CHCHD7, CHD1L, CHEK1, CHMP6, CHORDC1, CHRNA5, CHST10, CHST4, CHSY3, CIAO1, CIB2, CIITA, CISD2, CKS1B, CLCF1, CLEC2B, CLIC1, CLTB, CMBL, CMSS1, CMTM7, CNOT9, CNPPD1, CNTF, COL11A1, COL13A1, COL14A1, COL17A1, COL19A1, COL1A1, COL4A3, COL4A4, COL5A2, COL6A2, COL7A1, COPS8, CORO7, COXFA4L3, CPS1, CPZ, CRACD, CRACR2A, CREB3L1, CREB5, CRISP3, CRISPLD1, CRLF1, CRYBA2, CSF2, CSF2RA, CSMD3, CSPG5, CSRNP1, CSTA, CSTF2, CTNNAL1, CTPS1, CTRL, CTSC, CTSZ, CWC22, CX3CL1, CXCL1, CXCL2, CXCL3, CXCL5, CXCL8, CXCR1, CXCR4, CYCS, CYGB, CYP20A1, CYP24A1, CYP27B1, CYP2J2, CYP2S1, CYP4V2, CYP7B1, CYTH4, DACH1, DAPP1, DAW1, DBN1, DBNDD2, DCAF5, DCTPP1, DCUN1D4, DCUN1D5, DDIAS, DDN, DDX10, DDX18, DDX56, DEGS1, DENND2A, DGKD, DGKG, DHRS9, DIMT1, DIP2C, DISP2, DKC1, DKK3, DLGAP1, DLL3, DLX1, DLX2, DMD, DMRT1, DNAH17, DNAJC10, DNAJC15, DNAJC9, DNER, DNMBP, DNPEP, DOCK10, DOK1, DPY19L2, DRAP1, DSCC1, DTD2, DTNA, DTYMK, DUSP12, DUSP2, DUSP7, DUSP9, DYNC1I2, DZIP1L, E2F5, EAF2, EDA, EDNRA, EDNRB, EEF1AKMT1, EEF1B2, EEF2KMT, EEPD1, EFHD1, EFHD2, EFR3B, EGR4, EHD1, EHD4, EIF3J, EIF4E2, EIF5A2, EIF5B, ELAPOR1, ELFN1, EMB, EMG1, EML1, EN1, ENG, ENOX1, ENPP1, ENTREP1, EOGT, EPB41L3, EPDR1, EPGN, EPHA10, EPHA6, EPHX3, EPN2, ERAL1, ERCC1, ERCC3, EREG, ERICH2, ERLN, ERVMER34-1, ETS1, ETV1, ETV5, EVA1A, EVA1B, EVA1C, EXO1, EXO5, EXOG, EXOSC4, EXOSC8, EXOSC9, EYA2, F13A1, F2RL1, FABP5, FABP6, FADD, FAM149A, FAM184A, FAM222B, FAM24B, FAM81A, FAM86B1, FAM86B2, FAM89A, FARSB, FASTKD1, FASTKD2, FASTKD4, FBXO17, FCRLB, FEN1, FERMT1, FEZ2, FGF5, FHL2, FIGNL1, FIP1L1, FJX1, FKBP14, FMN2, FMNL3, FMO3, FOSL1, FOXD1, FRMD3, FRMD5, FSCN1, FSD1, FSD1L, FSIP2, FSTL3, FSTL4, FTCDNL1, FUS, FUT4, FZD7, G0S2, GAD1, GAL, GALNT18, GAP43, GAR1, GAREM2, GAS2L1, GAS7, GASK1B, GBX2, GCA, GDAP1, GDI2, GEM, GEMIN5, GEMIN6, GFAP, GFPT2, GINS2, GINS4, GJA1, GJB3, GJC1, GLDC, GLMN, GLS, GMPPA, GNA15, GNAS, GNG11, GNG2, GOLGA7B, GOLGA8K, GPA33, GPAT3, GPAT4, GPATCH4, GPC4, GPHA2, GPM6B, GPR161, GPR3, GPR39, GPR4, GPR63, GPR68, GPR87, GPRIN1, GRAMD1B, GRAP, GRB10, GRB14, GRK5, GRPEL1, GRPR, GSDME, GTF2H2C_2, GTPBP4, GTPBP8, GUCY1A1, H2BC3, HAO1, HARS1, HAS3, HAT1, HAUS8, HBEGF, HECW2, HELLS, HES7, HIBCH, HIC1, HJURP, HLA-DMB, HLA-DPA1, HLA-DPB1, HLA-DQA2, HLA-DQB1, HLA-DRA, HLA-DRB1, HLX, HMBS, HMGN5, HMOX2, HNMT, HOXA11, HOXA13, HOXA5, HOXB9, HS6ST2, HSD3B7, HSPA12A, HSPA8, HSPB8, HSPD1, HSPE1, HTR1D, HTR1F, HYCC1, HYI, ICAM3, ID3, IFFO2, IFNLR1, IFT46, IGF2BP3, IGSF9B, IKBIP, IKBKE, IL11, IL12A, IL15RA, IL17RB, IL22RA1, IL23A, IL31RA, IL6, IL7, IL7R, ILF2, ILKAP, IMP4, ING5, INHBB, INKA1, INPP4A, INPP5A, INPP5D, INSIG2, IRAK2, ISOC1, ITGA10, ITGA4, ITGA6, ITGB6, ITM2C, ITPKA, IWS1, JAZF1, JPH1, JPT1, JUN, KATNAL1, KAZN, KBTBD8, KCNF1, KCNG1, KCNJ15, KCNMA1, KCTD8, KHDRBS3, KHK, KIAA1549L, KIRREL1, KLB, KLF10, KLF14, KLF16, KLF2, KLHL23, KLHL3, KRT5, KRT75, KRTAP2-3, L3HYPDH, LAD1, LAMB3, LAMB4, LAMC2, LANCL1, LANCL2, LCAT, LCP1, LEF1, LHFPL6, LIF, LIMD2, LIMS2, LMAN2L, LMCD1, LMNA, LNPK, LOC389831, LOC728392, LONRF2, LOXL3, LPAR3, LRP4, LRR1, LRRC3, LRRC66, LRRC8C, LRRIQ3, LRRN2, LRRN4, LRRN4CL, LRWD1, LSM10, LST1, LTB, LTBP2, LY6K, LY75-CD302, LYAR, LYN, LYPD1, LYPD6, LYSMD2, MACIR, MACROD2, MAGEE1, MALL, MALSU1, MAP3K14, MAP4K4, MAP6D1, MAP7D1, MAPRE2, MARK1, MARS2, MAST1, MATK, MATN3, MB21D2, MCAM, MCF2, MCM10, MCM6, MCTP2, MDFI, MED31, METAP1D, METTL1, METTL21A, METTL5, METTL8, MEX3A, MFAP2, MGAT5, MICB, MISFA, MISP, MITF, MIX23, MKRN2OS, MLKL, MLLT11, MLNR, MMADHC, MMP14, MNS1, MOB3B, MOB4, MOCS1, MON1A, MPP1, MPP3, MREG, MRM3, MRPL1, MRPL15, MRPL21, MRPL24, MRPL30, MRPL32, MRPL44, MRPL9, MRPS24, MRPS5, MRPS6, MRPS9, MRTO4, MSANTD3, MSANTD4, MT1E, MTHFD2L, MTLN, MTMR6, MTSS1, MTX2, MUC12, MUC19, MX2, MXRA7, MYADM, MYBL1, MYEOV, MYH15, MYL9, MYO7B, NAAA, NAB1, NAT16, NCAPH, NCEH1, NCF2, NCK2, NCS1, NDUFAF4, NDUFAF6, NDUFB3, NECTIN3, NEGR1, NEK3, NELFCD, NEMP2, NES, NET1, NF2, NFATC1, NFE2L2, NFE2L3, NFKB2, NFKBIE, NGEF, NGF, NHEJ1, NHLH2, NIFK, NIP7, NIPAL1, NIPAL4, NKAIN2, NKD2, NLE1, NLN, NLRP1, NMI, NOCT, NOG, NOL4, NOL9, NOP16, NOP2, NOP56, NOP58, NOPCHAP1, NOSTRIN, NPAS2, NPM1, NPTXR, NR2C2AP, NR2E3, NRG1, NRIP3, NT5C3A, NT5E, NTN1, NTSR1, NUCLEOLIN, NUDT11, NUDT15, NUFIP1, NUFIP2, NUP35, NUP42, NUP88, NXPE3, NXPH3, OASL, OCIAD2, ODC1, OLA1, OR51I1, ORC1, ORC6, ORMDL1, OSBPL6, OTULINL, OVOL1, P2RX5, P2RY2, PAG1, PAGR1, PAK1, PALLD, PALM2AKAP2, PAPSS2, PARD6G, PARVB, PAX5, PAX8, PBDC1, PBX3, PCBD2, PCBP4, PCDH10, PCDH15, PCDHA9, PDCD2L, PDCL3, PDE10A, PDE3B, PDE7B, PDGFA, PDGFB, PDLIM2, PDLIM3, PDLIM7, PDSS1, PDZD4, PEA15, PEAR1, PECR, PFDN2, PFKP, PGBD1, PGCKA1, PGF, PHETA2, PHOSPHO2, PIGH, PIK3AP1, PINLYP, PINX1, PIP5K1A, PITPNC1, PITRM1, PKHD1L1, PKIA, PKMYT1, PKP1, PLA2G4A, PLA2G4F, PLA2R1, PLAC8, PLAT, PLAU, PLAUR, PLCH2, PLD5, PLEK2, PLEKHG1, PLEKHG4B, PLEKHG5, PLEKHO1, PLSCR3, PMEPA1, PMP22, PMS1, PNLIPRP3, PNMA2, PNMA6A, PNP, POC5, POGLUT3, POLA2, POLB, POLDIP2, POLE2, POLE4, POLM, POLR1B, POLR1E, POLR1F, POLR1G, POLR2D, POLR3G, POP1, POPDC1, POU3F2, PPIA, PPIAL4C, PPIF, PPP1R1C, PPP2R2C, PPP3CB, PPP4R4, PRAC2, PRDM12, PRELID3A, PRICKLE3, PRKAB2, PRKAR1B, PRKX, PRLR, PROCR, PRPF6, PRPS1, PRR36, PRSS23, PRXL2C, PSMD1, PSMD14, PSMD4, PSMG1, PTGES3L-AARSD1, PTHLH, PTN, PTRH2, PTTG1, PTTG2, PTX3, PUS7, PUS7L, PWP1, PWP2, PXDN, PYCR1, QDPR, RAB22A, RAB38, RAB3B, RABEPK, RABIF, RAD51, RADX, RAE1, RAI2, RALA, RALB, RAMP1, RANBP1, RAPGEF5, RASL10A, RASL11B, RASSF5, RBFA, RBM17, RBM24, RBM3, RBM45, RBM8A, RBPMS2, RCAN3, RDH16, REEP1, RELB, RERG, REXO2, RFC3, RFLNB, RFTN1, RFX2, RGS10, RGS14, RGS16, RGS19, RGS2, RGS20, RGS7, RHOBTB1, RIN1, RIPPLY2, RNASEH2B, RNF126, RNF128, RNF144A, RNF149, RNF2, RNF25, ROBO3, ROBO4, ROR2, RP9, RPE, RPEL1, RPGR, RPIA, RPL22L1, RPL23A, RPP25, RPRML, RPS6KA4, RRAD, RRM2, RRP15, RRP9, RRS1, RSAD2, RTKN, RUSC1, S100A2, S100A3, S1PR1, S1PR3, SAA2-SAA4, SAAL1, SAC3D1, SACS, SAMD10, SAMD5, SCG2, SCHIP1, SCRN3, SDC2, SDF2, SEMA7A, SERF1A, SERF1B, SERPINA5, SERPINB7, SERPINB8, SERPINE1, SERTAD1, SETD9, SETMAR, SF3B4, SFN, SFR1, SFRP1, SFXN4, SGCB, SGK3, SGMS1, SGO2, SGTB, SH2B3, SH2D2A, SH3BGRL, SH3BP4, SH3KBP1, SH3PXD2B, SHOX2, SHQ1, SKA1, SKA3, SLC10A4, SLC16A10, SLC16A9, SLC19A3, SLC25A12, SLC25A15, SLC25A19, SLC25A30, SLC26A2, SLC29A1, SLC35E4, SLC35F2, SLC35F3, SLC35G1, SLC35G2, SLC43A3, SLC46A1, SLC4A3, SLC5A2, SLC5A6, SLC67A2, SLC68A1, SLC6A2, SLC7A11, SLC9A2, SLCO2A1, SLCO5A1, SLFN11, SLITRK4, SMAD7, SMARCAL1, SMN2, SMO, SMPD4, SMTN, SNAI2, SNORC, SNTB1, SNX10, SOCS2, SORD, SOWAHC, SOX11, SOX15, SOX18, SPA17, SPACA4, SPAG1, SPAG5, SPANXB1, SPANXC, SPATA2L, SPATS2L, SPC25, SPDL1, SPHK1, SPR, SPRY4, SPRYD7, SPTA1, SPTB, SPTBN5, SRM, SRPX, SRRD, SSB, STAM2, STAMBPL1, STARD7, STEAP1, STEAP3, STING1, STK17A, STK25, STMN3, STRADB, STX1A, STX2, STYK1, SUGT1, SULF2, SUSD5, SVIP, SYCP2, SYK, SYNE3, SYT16, SYT9, SYTL3, TAF9, TAGLN2, TAGLN3, TBX3, TCEAL1, TCOF1, TCP11, TDRP, TEAD4, TENT5B, TEX29, TEX30, TFR2, THAP4, THG1L, THOC5, THSD1, THYN1, TICAM1, TIFA, TIMM17A, TIMM8A, TIPE2, TIPIN, TLL1, TLR2, TM4SF18, TMED6, TMEM14A, TMEM177, TMEM185B, TMEM200A, TMEM200B, TMEM25, TMEM265, TMEM39B, TMEM52, TMEM74, TMEM97, TMEM98, TMPRSS11E, TMTC1, TNF, TNFAIP1, TNFRSF10A, TNFRSF10B, TNFRSF1B, TNFSF15, TNIP1, TOP1MT, TP53I13, TPD52L2, TPK1, TPM3, TRAPPC4, TRIM16, TRIM36, TRIM47, TRIM58, TRIM61, TRIM7, TRIP6, TRMT6, TRNP1, TRPA1, TRPM2, TRPV2, TSN, TSPAN2, TSPAN5, TSPYL5, TTC21B, TTC27, TTL, TTLL11, TTLL4, TTPA, TUB, TUBA1B, TUBA1C, TUBA4A, TUBB2A, TUBB3, TUBB6, TUBB8, TUFT1, TWF2, TXNDC9, TXNIP, TYRP1, TYW5, UAP1, UBASH3B, UBE2D4, UBE2E3, UBE2S, UBE2T, UBIAD1, UCHL1, UCK2, UGT8, ULBP3, UMPS, UNC119, UNC13B, USP43, USP54, UTP14A, UTP15, UTP4, VANGL2, VAPB, VDAC3, VDR, VEGFC, VIL1, VIM, VMA12, VOPP1, VRK2, VSIG1, VSTM1, VXN, WDR12, WDR4, WDR41, WDR74, WDR75, WDR77, WDSUB1, WIPF1, WIPF3, WNK2, WNT10B, WNT11, WNT7A, WTIP, WWC1, XAGE2, XK, XRCC5, XTBD1, YAE1, YWHAH, ZBED1, ZBED2, ZC3H15, ZC3H8, ZC4H2, ZDHHC23, ZFAND2A, ZNF124, ZNF280C, ZNF296, ZNF365, ZNF385B, ZNF511, ZNF512B, ZNF517, ZNF587B, ZNF618, ZNF697, ZNF711, ZSWIM5, ZWINT
